Paper: PMC9082625
Gene lists read by software from the paper's tables and supplementary files (Rummagene). Names were converted to human gene symbols, whatever the organism studied; row order is not kept.

Column: JEM_20210390_TableS1.xlsx-Sheet1-Table_S1_Genes_identified_as_an_RET_signature
Caption: BRAF(V600E) thyroid tumors, we identified a zebrafish RET gene signature (n = 178 genes; **Table S1**)  lists genes identified as an RET signature  Click here for additional data file
Genes (177): ABCA4 ADAT3 ADRA1A ANK1 ANKH ANKRD1 APOF AQP8 ARHGAP23 ASB11 AURKB B3GNT7 BGN BIN2 BMERB1 BTN1A1 C1orf146 CADM2 CDH16 CDHR1 CFAP251 CHRM4 CLDN4 CNBD1 CPLX1 CPLX3 CRH CRHBP CRYGB CRYGN CST7 CYGB CYP3A43 CYTH1 DAO DCLK1 DDX19B DNAH12 DNAH5 EFCAB10 ELFN2 ENDOD1 EPDR1 EPHA10 ETV4 FAM163A FFAR2 FIBCD1 GALNT9 GCG GDF10 GIMAP1 GIMAP4 GNAT2 GRIA3 GRIA4 GRID2 GRIK5 GRIP1 GRIP2 GRK1 HES1 HES5 HLA-DMA HLA-DRB1 HOXA3 HOXC4 HOXC5 HPCAL4 HPN HTR1F ICAM3 ISL2 ITLN1 IYD KCNK10 KCNK9 LCTL LHFPL5 LRRC23 LTA4H LTBP1 MAPK8IP1 MFGE8 MPRIP MSMP MTSS2 MYH11 MYO5B NCAM1 NCAM2 NEK2 NKX2-4 NLN NPBWR2 NPDC1 NPFFR1 NPR1 OSBP2 OSGEPL1 PABPC1L PANX1 PAX2 PAX6 PCP4L1 PDC PDE9A PGLYRP2 PHF1 PLAAT1 PPFIA2 PRC1 PRKG2 PRL PRR18 PRSS53 PTPRG RAB6B RAI1 RASL11B RD3 RGS6 RRAD RRM2 RYR2 SALL1 SAMSN1 SFRP2 SH3BP2 SHC3 SHISA9 SLC13A4 SLC1A2 SLC1A6 SLC32A1 SLC38A8 SLC3A2 SLC4A5 SLC6A19 SORBS2 SP9 SPATA1 SPHKAP SPMAP2 SPRED3 ST3GAL5 STMN4 SULT1A1 SUV39H1 SYCP1 SYNGAP1 SYT11 SYT6 TAAR8 TAC1 TAC3 TAFA1 TAFA4 TCF21 TDRD5 TDRD7 TLR2 TMC4 TMEM119 TMEM179 TMEM196 TP53INP2 TSHR TSPAN1 TUBB2A UBE2C UBLCP1 UNC13A USH1C VGF WNT8B ZNF407
